Paper: PMC10193913
Source: Rummagene, which extracts columns of genes from supplementary tables. Genes are given as human symbols even where the study used another organism, and not in the table's order.

Column: KCHL_17_2212349.nxml--Unnamed_0
Caption: those whose relevance in structural, dynamic, or functional terms have been experimentally confirmed (see **Table 1**)  Data dispersion between the flexibility parameter (nBf) and the disorder parameter (pD)TRPV1TRPV6TRPM4TRPC3TRPA1TRPN1TRPML1TRPP1Shaker
Genes (7): MCOLN1, PKD1, TRPA1, TRPC3, TRPM4, TRPV1, TRPV6
